Paper: PMC8076240
Gene lists read by software from the paper's tables and supplementary files (Rummagene). Names were converted to human gene symbols, whatever the organism studied; row order is not kept.

Column: 41598_2021_88617_MOESM3_ESM.xlsx-Pred_exp_val_targets-geneID
Caption: The list of miRNAs from M. oleifera (7**3**)  Supplementary Table 3
Genes (1263): AARS1, ABCA1, ABCD4, ABCF2, ABHD5, ABI1, ABL2, ACAA1, ACP3, ACTB, ACTG1, ADAMTS1, ADAMTS19, ADD3, ADGRG6, ADM, ADNP2, ADPRS, ADRB1, AEBP2, AFF3, AFF4, AGFG1, AGPAT5, AHNAK, AHR, AIFM1, AIMP1, AKIRIN1, AKR1A1, ALKBH3, AMACR, AMD1, AMIGO2, ANAPC13, ANK2, ANKHD1, ANKIB1, ANKRD13B, ANKRD17, ANKRD18A, ANKRD46, ANP32E, ANXA2, ANXA7, AP1G1, AP1S3, AP3B1, AP5M1, APC2, APLP2, APPL1, ARF1, ARF4, ARFGEF2, ARHGEF10, ARID1B, ARID2, ARIH1, ARK2N, ARL5B, ARL6IP5, ARMC1, ARPC2, ARRDC3, ARRDC4, ASAP1, ASB7, ASCL2, ASF1B, ASH1L, ASNS, ASPH, ASPM, ATF2, ATF4, ATF7IP, ATG5, ATMIN, ATP10B, ATP13A3, ATP2A2, ATP5F1A, ATP5PB, ATP5PF, ATP6V1B2, ATP8B1, ATR, ATXN1, ATXN1L, ATXN3, ATXN7, ATXN7L3, AURKA, AXIN2, AXL, BACH1, BAG5, BARX2, BAZ2A, BAZ2B, BCAT1, BCAT2, BCL11A, BCL11B, BCL2L11, BCL3, BCL6, BCL9L, BET1L, BICD2, BLTP1, BMAL2, BMP8A, BRAF, BRD2, BRD3, BRI3BP, BRMS1L, BSDC1, BSN, BTBD2, BTG2, BTG3, BUB1, BUB3, C11orf24, C19orf12, C21orf91, C2CD5, C4BPB, C5orf24, C6orf120, C6orf62, CACNA2D1, CALM3, CALR, CALU, CAMK1D, CAMTA1, CAND1, CANX, CAPRIN1, CASD1, CASP1, CBX5, CCAR1, CCDC14, CCDC186, CCDC47, CCDC6, CCDC71L, CCN2, CCND1, CCND2, CCNE2, CCNG1, CCSER2, CCT5, CCT6A, CD164, CD2AP, CD44, CD59, CD69, CDC23, CDC25B, CDC27, CDC42BPB, CDC42BPG, CDCA4, CDH1, CDK13, CDK16, CDK19, CDK4, CDK5R1, CDK6, CDKAL1, CDKN1A, CDKN1B, CDKN1C, CDV3, CEBPB, CEBPZ, CELF1, CELSR3, CEMIP2, CENPF, CEP170B, CEP55, CEP85, CERK, CERS2, CERS6, CGGBP1, CHCHD10, CHD1, CHD4, CHEK1, CHERP, CHKA, CHMP7, CHST9, CHTOP, CIC, CIP2A, CKAP5, CLCN5, CLDN11, CLIC4, CLIP1, CLN8, CLOCK, CLPP, CLTC, CMBL, CNEP1R1, CNIH1, CNNM2, CNNM4, CNOT1, CNOT11, CNOT8, CNOT9, CNP, COBL, COG3, COL12A1, COL1A2, COL4A1, COPS2, COPZ1, COQ9, CORO1C, COX5B, COX8A, CPEB2, CPEB3, CPEB4, CPNE3, CR1, CREB3L2, CREBBP, CRKL, CRPPA, CSDE1, CSTF2, CTBP1, CTCF, CTDSPL2, CTNNB1, CTNND1, CTSB, CTTNBP2NL, CUL5, CUX1, CXXC5, CYRIB, DAB2IP, DACT2, DARS2, DAZAP2, DBF4, DBT, DCAF6, DCP1A, DCP2, DCPH1, DCTN2, DCUN1D3, DDHD2, DDI2, DDX3X, DDX3Y, DDX55, DDX6, DEAF1, DENND11, DENND1B, DENND4B, DENND5A, DENND6A, DEPDC1, DEPDC1B, DEPDC4, DGKE, DHRS7, DICER1, DIPK1A, DKC1, DKK1, DKK4, DLG5, DLST, DMXL1, DNAJB12, DNAJB9, DNAJC13, DNAJC27, DNAJC3, DNAJC30, DOCK9, DPF3, DPY30, DSG2, DSP, DSTN, DSTYK, DTL, DUS2, DUSP1, DUSP10, DUSP12, DUSP16, DUSP5, DUSP6, DUSP8, DYNC1LI2, DYNLL2, DYRK1A, DYRK2, E2F3, ECI2, EDEM1, EDRF1, EEF1AKMT2, EEIG1, EFR3A, EHBP1, EID2B, EIF1, EIF4G2, ELAC2, ELK4, ELOA, EML5, ENTPD4, ENTPD5, EP300, EPCAM, EPG5, EPHA4, ERGIC2, ETAA1, ETFA, EVI5, EXOC5, EXOC6B, EXTL2, EYA4, FADD, FAIM, FAM110C, FAM120A, FAM135A, FAM168B, FAM199X, FAM20C, FAM241A, FAM91A1, FANCI, FAR1, FBN1, FBN2, FBN3, FBXL5, FBXO10, FBXO45, FBXW7, FDPS, FEM1B, FGD4, FGF7, FGFBP1, FGFR1OP2, FH, FHIP2A, FHL2, FKBP1A, FMN2, FNDC3B, FNIP1, FNIP2, FOXA1, FOXJ3, FOXN2, FREM2, FTH1, FUS, FXR1, FXR2, FYN, FZD6, G3BP2, GALNT7, GAN, GANAB, GAREM1, GATA2, GATA6, GATAD2B, GATM, GDAP2, GDI2, GEMIN5, GET4, GFPT2, GID4, GIGYF2, GIT2, GLCE, GLG1, GLYR1, GNA13, GNAI3, GNAQ, GNPDA1, GOLGA1, GOLGA3, GOLGA4, GOLGA8A, GOLGA8B, GOT2, GPAM, GPAT3, GPBP1, GPBP1L1, GPR137C, GPR180, GRAMD1B, GRAMD2B, GRHL1, GRK6, GSK3B, GTF2A1, GTF3A, GTF3C2, GTF3C4, GUCY1A1, GXYLT1, H1-5, H2AC12, H2AC8, H2AZ2, H2BC18, H2BC9, H3-3B, H3C4, HACD3, HACE1, HAPSTR1, HCFC1, HCN2, HDGFL3, HDHD2, HECTD1, HERC1, HERPUD2, HIPK1, HIPK3, HIVEP1, HLA-E, HMGA2, HMGCR, HNF1B, HNRNPA1L2, HNRNPA2B1, HNRNPA3, HNRNPM, HNRNPU, HP1BP3, HRH1, HSPA1A, HSPA1B, HSPA4, HSPD1, HYCC2, IARS2, IBTK, IDH3G, IER2, IFIH1, IFITM1, IGFBP3, IKZF2, IKZF4, IKZF5, IL10RB, IL6ST, IMPDH1, INF2, INHBB, INSIG1, INSIG2, IP6K1, IPO8, IQGAP2, IRF1, IRF2, IRGQ, IRS2, IRS4, ITGA11, ITGA5, ITGA6, ITGA8, ITGAV, ITM2B, ITPKB, ITPR1, ITPRID2, ITPRIPL2, JADE1, JARID2, JKAMP, JMY, JRKL, KALRN, KAT2B, KBTBD2, KBTBD6, KBTBD8, KCTD2, KCTD20, KDELR2, KDM6A, KIAA0232, KIAA1671, KIF1B, KIF20A, KIF3B, KIF5B, KIF5C, KIFBP, KIRREL1, KLF2, KLF3, KLF4, KLF5, KLF6, KLHDC10, KLHL11, KLHL15, KMT2C, KMT5B, KPNA5, KPNA6, KPNB1, KRAS, KRIT1, LAMB1, LAPTM4A, LATS1, LATS2, LBR, LCLAT1, LCOR, LDB1, LENG8, LGALS3BP, LGR4, LHFPL2, LIG4, LIMD2, LIN54, LIN7C, LLPH, LMBR1, LMBR1L, LNPEP, LONRF2, LONRF3, LPAR1, LRCH1, LRPAP1, LRRC58, LUC7L3, LURAP1L, LY75, LYSMD3, LYST, MACF1, MACIR, MADD, MAFK, MAL2, MAN2A1, MAP1B, MAP2K4, MAP2K5, MAP3K21, MAP3K3, MAP4K3, MAPK6, MAPK8, MAPKAP1, MARCHF3, MARCHF5, MARCHF8, MARCKS, MARS1, MAST4, MATN2, MAZ, MBOAT2, MBTPS1, MCL1, MCM2, MCOLN2, MCUR1, MDH1, MDM2, MDN1, MED13L, MED19, MED23, MED31, MEF2D, MEGF8, MERTK, METTL21A, MGAT4A, MIA3, MIDEAS, MIEN1, MIER3, MIMS1, MIS12, MKI67, MKKS, MMADHC, MMD, MMP15, MMUT, MOAP1, MPPED2, MRPL44, MRPS2, MRPS21, MRPS35, MRS2, MSH6, MSL1, MSL2, MTF1, MTHFD2, MTMR1, MTMR9, MTO1, MTPN, MTR, MUC5B, MYCBP, MYEF2, MYH9, MYLIP, MYO10, MYO18A, MYO1B, MYO5A, MYO5C, MZF1, N4BP2, NAA38, NAB1, NAGA, NCBP3, NCKAP1, NCOA2, NCOA3, NDC1, NDE1, NDFIP2, NDUFA1, NDUFAF3, NDUFB10, NDUFB4, NECAP1, NEDD4L, NEFH, NEFL, NEK7, NEK9, NEO1, NF1, NF2, NFAT5, NFATC3, NFE2L2, NFIB, NFYB, NHLRC2, NIBAN1, NLK, NOL4L, NOLC1, NOP56, NOP9, NOTCH2, NPM1, NPTN, NPTX1, NPY1R, NR2C2, NR2F1, NR2F2, NR3C1, NRAS, NRCAM, NRF1, NRXN3, NSD1, NSF, NSMCE3, NTN4, NUCKS1, NUCLEOLIN, NUDCD1, NUDT19, NUFIP2, NUMA1, NUP43, OAZ1, OCIAD1, OGA, OSBPL3, OSBPL8, OSGIN2, OSTM1, OTUD1, OTUD3, P3H2, P3H3, PAFAH1B1, PAFAH1B2, PAG1, PALLD, PANK3, PAPSS2, PAQR3, PAWR, PAX3, PCBP1, PCDH7, PCDHB13, PCGF3, PCMTD1, PCNA, PCNX3, PDCD10, PDE4DIP, PDK2, PDXDC1, PDZD8, PEAK1, PEG10, PELI1, PER2, PERP, PGBD2, PGRMC1, PHB2, PHF10, PHF3, PHIP, PHLPP2, PHTF1, PHTF2, PIGA, PIGX, PIK3C2A, PIK3CB, PIK3R4, PIKFYVE, PIP5K1C, PITPNA, PITPNM2, PKDCC, PKP4, PLAA, PLAGL1, PLCL2, PLEKHA1, PLEKHA6, PLEKHB2, PLEKHG3, PLEKHM1, PLP2, PMM2, PNISR, POLE3, POLR1A, POLR2B, POLR2D, POLR3F, PPAT, PPCS, PPM1A, PPM1B, PPP1CB, PPP1R12A, PPP1R12C, PPP1R15B, PPP1R37, PPP1R3B, PPP2R5C, PPP2R5E, PPP4R2, PRDM15, PRDM4, PRDX3, PRICKLE1, PRKAR1A, PRKCE, PRKCI, PRNP, PRODH, PRPF40A, PRR11, PRRC2A, PRRC2C, PRSS12, PRSS23, PSMA3, PSMB1, PSMC4, PSMD2, PTAR1, PTBP1, PTBP3, PTGER4, PTGES2, PTGFRN, PTOV1, PTPRD, PTPRJ, PTPRK, PUM2, PURB, PUS7, PWP1, QSER1, RAB11FIP1, RAB12, RAB1A, RAB1B, RAB21, RAB23, RAB29, RAB5A, RAB5B, RAB7A, RAB8B, RABEP1, RAC1, RAD17, RAD21, RAD54B, RAN, RANBP2, RANBP6, RAP2B, RAPGEF6, RARS1, RASSF3, RASSF9, RB1CC1, RBL2, RBM12, RBM14, RBM15, RBM27, RBM4, RBM47, RBPJ, RCOR3, RDH10, RECQL, RECQL5, REV3L, REXO1, RFX1, RGL1, RHOBTB3, RHPN2, RIC1, RICTOR, RIMKLB, RIMOC1, RINT1, RIOK3, RLF, RNF103, RNF11, RNF115, RNF128, RNF139, RNF141, RNF182, RNF38, RNF4, RNF44, RO60, ROCK2, RORA, RP2, RPA1, RPL6, RPL7A, RPN1, RPP14, RPRD2, RPS29, RPS6KA4, RRBP1, RRN3, RSBN1, RTN4, RUNX1, RUNX1T1, S100A10, SACS, SAMD9L, SAP18, SARAF, SATB2, SBF1, SBNO1, SCAF11, SCAMP2, SCARF2, SCO1, SCRN1, SDC2, SEC23A, SEL1L, SELENOT, SERAC1, SERP1, SERTAD2, SERTAD3, SESN3, SETD1B, SETD2, SETD5, SETD7, SETDB1, SETDB2, SETX, SF1, SF3A2, SFXN1, SGK1, SGK3, SGPL1, SGPP1, SH3BP4, SH3D19, SH3PXD2A, SH3RF1, SHOC2, SIK1, SIK2, SIX4, SKI, SLAIN2, SLC12A5, SLC16A1, SLC16A13, SLC1A5, SLC20A1, SLC25A16, SLC25A32, SLC25A36, SLC25A38, SLC26A2, SLC2A1, SLC31A1, SLC33A1, SLC35A4, SLC35B3, SLC35E2B, SLC37A3, SLC38A1, SLC38A2, SLC39A6, SLC49A4, SLC4A4, SLC4A8, SLC60A2, SLC6A14, SLC7A1, SLC7A11, SLC7A2, SLC9A2, SLC9A7, SLFN5, SLX4, SMAD2, SMAD5, SMAD7, SMARCA5, SMG7, SMIM13, SNAPC1, SNN, SNX13, SNX25, SNX3, SNX30, SOBP, SON, SOS1, SOWAHC, SOX4, SP1, SPARC, SPCS3, SPIN1, SPPL3, SPRED1, SPRING1, SPRYD4, SPTLC2, SREK1, SRGAP2, SRPRA, SRRM2, SSH1, SSR2, ST6GAL2, STAG1, STAG2, STBD1, STEAP3, STING1, STK35, STK38, STK39, STRN, SUGT1, SUN1, SYDE2, SYN2, SYNCRIP, SYNJ1, SYNPR, SYPL1, SYT1, TAF1, TAF15, TANC2, TAOK1, TARBP2, TARDBP, TARS1, TAS2R30, TBC1D5, TBL1XR1, TCEA1, TCEAL9, TCF12, TCF19, TCF20, TCF4, TDRD1, TECPR2, TEF, TENT4A, TENT4B, TENT5A, TES, TET2, TFRC, TGFBR1, TGIF1, THOC1, THOC2, TIMM17B, TJP1, TLK1, TLN1, TM9SF3, TMBIM1, TMED10, TMEM121, TMEM164, TMEM184B, TMEM205, TMEM25, TMEM50A, TMEM74, TMEM87A, TMEM98, TMEM9B, TMX4, TNFRSF11B, TNK2, TNKS, TNKS2, TNPO2, TNRC6C, TOB1, TOR1AIP2, TPD52, TRAF3, TRAFD1, TRAM2, TRAPPC9, TRIM36, TRIO, TRMT10C, TRPS1, TSC1, TTC17, TTC9, TUB, TUBB, TUBGCP3, TULP4, TVP23B, TXLNA, TXLNG, TXNIP, TXNRD1, UBAP2L, UBE2D1, UBE2D3, UBE2G1, UBE2W, UBE2Z, UBE4A, UBQLN1, UBR1, UBR2, UBR4, UBTD2, UBXN4, UCHL5, UGP2, UIMC1, UMOD, USF3, USP11, USP28, USP31, USP33, USP36, USP38, USP45, USP47, USP6NL, USP9X, UTP15, VANGL1, VAT1, VCF1, VCP, VEZF1, VEZT, VKORC1L1, VMA21, VPS26A, VPS35L, VPS37B, VPS41, VPS4B, VPS54, WARS1, WASHC5, WDR20, WDR26, WDR37, WDR4, WDR43, WDR6, WEE1, WNK1, WRNIP1, WSB1, WSB2, WSCD1, XBP1, XPNPEP3, XPO1, XPR1, XRCC5, XRN1, XYLT2, YARS1, YBX1, YIPF5, YOD1, YPEL2, YWHAB, YWHAG, YWHAH, ZBED5, ZBED6, ZBTB18, ZBTB38, ZBTB44, ZC3H12C, ZC3H13, ZCCHC14, ZDHHC21, ZDHHC5, ZFAND5, ZFC3H1, ZFHX3, ZFP1, ZFP30, ZFP36L2, ZFTA, ZFYVE21, ZHX1, ZKSCAN1, ZKSCAN5, ZMAT3, ZMYM4, ZNF100, ZNF134, ZNF146, ZNF148, ZNF184, ZNF200, ZNF211, ZNF217, ZNF224, ZNF24, ZNF264, ZNF292, ZNF41, ZNF430, ZNF431, ZNF44, ZNF45, ZNF460, ZNF470, ZNF496, ZNF503, ZNF507, ZNF551, ZNF566, ZNF585A, ZNF585B, ZNF595, ZNF616, ZNF687, ZNF711, ZNF721, ZNF730, ZNF791, ZNF792, ZNF805, ZNF827, ZNF91, ZNRF2, ZSCAN25, ZSCAN26, ZXDA, ZZZ3

Column: 41598_2021_88617_MOESM3_ESM.xlsx-Pred_exp_val_targets-geneName
Caption: The list of miRNAs from M. oleifera (7**3**)  Supplementary Table 3
Genes (1260): AARS1, ABCA1, ABCD4, ABCF2, ABHD5, ABI1, ABL2, ACAA1, ACP3, ACTB, ACTG1, ADAMTS1, ADAMTS19, ADD3, ADGRG6, ADM, ADNP2, ADPRS, ADRB1, AEBP2, AFF3, AFF4, AGFG1, AGPAT5, AHNAK, AHR, AIFM1, AIMP1, AKIRIN1, AKR1A1, ALKBH3, AMACR, AMD1, AMIGO2, ANAPC13, ANK2, ANKHD1, ANKIB1, ANKRD13B, ANKRD17, ANKRD18A, ANKRD46, ANP32E, ANXA2, ANXA7, AP1G1, AP1S3, AP3B1, AP5M1, APC2, APLP2, APPL1, ARF1, ARF4, ARFGEF2, ARHGEF10, ARID1B, ARID2, ARIH1, ARK2N, ARL5B, ARL6IP5, ARMC1, ARPC2, ARRDC3, ARRDC4, ASAP1, ASB7, ASCL2, ASF1B, ASH1L, ASNS, ASPH, ASPM, ATF2, ATF4, ATF7IP, ATG5, ATMIN, ATP10B, ATP13A3, ATP2A2, ATP5F1A, ATP5PB, ATP5PF, ATP6V1B2, ATP8B1, ATR, ATXN1, ATXN1L, ATXN3, ATXN7, ATXN7L3, AURKA, AXIN2, AXL, BACH1, BAG5, BARX2, BAZ2A, BAZ2B, BCAT1, BCAT2, BCL11A, BCL11B, BCL2L11, BCL3, BCL6, BCL9L, BET1L, BICD2, BLTP1, BMAL2, BMP8A, BRAF, BRD2, BRD3, BRI3BP, BRMS1L, BSDC1, BSN, BTBD2, BTG2, BTG3, BUB1, BUB3, C11orf24, C19orf12, C21orf91, C2CD5, C4BPB, C5orf24, C6orf120, C6orf62, CACNA2D1, CALM3, CALR, CALU, CAMK1D, CAMTA1, CAND1, CANX, CAPRIN1, CASD1, CASP1, CBX5, CCAR1, CCDC14, CCDC186, CCDC47, CCDC6, CCDC71L, CCN2, CCND1, CCND2, CCNE2, CCNG1, CCSER2, CCT5, CCT6A, CD164, CD2AP, CD44, CD59, CD69, CDC23, CDC25B, CDC27, CDC42BPB, CDC42BPG, CDCA4, CDH1, CDK13, CDK16, CDK19, CDK4, CDK5R1, CDK6, CDKAL1, CDKN1A, CDKN1B, CDKN1C, CDV3, CEBPB, CEBPZ, CELF1, CELSR3, CEMIP2, CENPF, CEP170B, CEP55, CEP85, CERK, CERS2, CERS6, CGGBP1, CHCHD10, CHD1, CHD4, CHEK1, CHERP, CHKA, CHMP7, CHST9, CHTOP, CIC, CIP2A, CKAP5, CLCN5, CLDN11, CLIC4, CLIP1, CLN8, CLOCK, CLPP, CLTC, CMBL, CNEP1R1, CNIH1, CNNM2, CNNM4, CNOT1, CNOT11, CNOT8, CNOT9, CNP, COBL, COG3, COL12A1, COL1A2, COL4A1, COPS2, COPZ1, COQ9, CORO1C, COX5B, COX8A, CPEB2, CPEB3, CPEB4, CPNE3, CR1, CREB3L2, CREBBP, CRKL, CRPPA, CSDE1, CSTF2, CTBP1, CTCF, CTDSPL2, CTNNB1, CTNND1, CTSB, CTTNBP2NL, CUL5, CUX1, CXXC5, CYRIB, DAB2IP, DACT2, DARS2, DAZAP2, DBF4, DBT, DCAF6, DCP1A, DCP2, DCPH1, DCTN2, DCUN1D3, DDHD2, DDI2, DDX3X, DDX3Y, DDX55, DDX6, DEAF1, DENND11, DENND1B, DENND4B, DENND5A, DENND6A, DEPDC1, DEPDC1B, DEPDC4, DGKE, DHRS7, DICER1, DIPK1A, DKC1, DKK1, DKK4, DLG5, DLST, DMXL1, DNAJB12, DNAJB9, DNAJC13, DNAJC27, DNAJC3, DNAJC30, DOCK9, DPF3, DPY30, DSG2, DSP, DSTN, DSTYK, DTL, DUS2, DUSP1, DUSP10, DUSP12, DUSP16, DUSP5, DUSP6, DUSP8, DYNC1LI2, DYNLL2, DYRK1A, DYRK2, E2F3, ECI2, EDEM1, EDRF1, EEF1AKMT2, EEIG1, EFR3A, EHBP1, EID2B, EIF1, EIF4G2, ELAC2, ELK4, ELOA, EML5, ENTPD4, ENTPD5, EP300, EPCAM, EPG5, EPHA4, ERGIC2, ETAA1, ETFA, EVI5, EXOC5, EXOC6B, EXTL2, EYA4, FADD, FAIM, FAM110C, FAM120A, FAM135A, FAM168B, FAM199X, FAM20C, FAM241A, FAM47E-STBD1, FAM91A1, FANCI, FAR1, FBN1, FBN2, FBN3, FBXL5, FBXO10, FBXO45, FBXW7, FDPS, FEM1B, FGD4, FGF7, FGFBP1, FGFR1OP2, FH, FHIP2A, FHL2, FKBP1A, FMN2, FNDC3B, FNIP1, FNIP2, FOXA1, FOXJ3, FOXN2, FREM2, FTH1, FUS, FXR1, FXR2, FYN, FZD6, G3BP2, GALNT7, GAN, GANAB, GAREM1, GATA2, GATA6, GATAD2B, GATM, GDAP2, GDI2, GEMIN5, GET4, GFPT2, GID4, GIGYF2, GIT2, GLCE, GLG1, GLYR1, GNA13, GNAI3, GNAQ, GNPDA1, GOLGA1, GOLGA3, GOLGA4, GOLGA8A, GOLGA8B, GOT2, GPAM, GPBP1, GPBP1L1, GPR137C, GPR180, GPR75-ASB3, GRAMD1B, GRAMD2B, GRHL1, GRK6, GSK3B, GTF2A1, GTF3A, GTF3C2, GTF3C4, GUCY1A1, GXYLT1, H1-5, H2AC12, H2AC8, H2AZ2, H2BC18, H2BC9, H3-3B, H3C4, HACD3, HACE1, HAPSTR1, HCFC1, HCN2, HDGFL3, HDHD2, HECTD1, HERC1, HERPUD2, HIPK1, HIPK3, HIVEP1, HLA-E, HMGA2, HMGCR, HNF1B, HNRNPA1L2, HNRNPA2B1, HNRNPA3, HNRNPM, HNRNPU, HP1BP3, HRH1, HSPA1A, HSPA1B, HSPA4, HSPD1, HYCC2, IARS2, IBTK, IDH3G, IER2, IFIH1, IFITM1, IGFBP3, IKZF2, IKZF4, IKZF5, IL10RB, IL6ST, IMPDH1, INF2, INHBB, INSIG1, INSIG2, IP6K1, IPO8, IQGAP2, IRF1, IRF2, IRGQ, IRS2, IRS4, ITGA11, ITGA5, ITGA6, ITGA8, ITGAV, ITM2B, ITPKB, ITPR1, ITPRID2, ITPRIPL2, JADE1, JARID2, JKAMP, JMY, JRKL, KALRN, KAT2B, KBTBD2, KBTBD6, KBTBD8, KCTD2, KCTD20, KDELR2, KDM6A, KIAA0232, KIAA1671, KIF1B, KIF20A, KIF3B, KIF5B, KIF5C, KIFBP, KIRREL1, KLF2, KLF3, KLF4, KLF5, KLF6, KLHDC10, KLHL11, KLHL15, KMT2C, KMT5B, KPNA5, KPNA6, KPNB1, KRAS, KRIT1, LAMB1, LAPTM4A, LATS1, LATS2, LBR, LCLAT1, LCOR, LDB1, LENG8, LGALS3BP, LGR4, LHFPL2, LIG4, LIMD2, LIN54, LIN7C, LLPH, LMBR1, LMBR1L, LNPEP, LONRF2, LONRF3, LPAR1, LRCH1, LRPAP1, LRRC58, LUC7L3, LURAP1L, LY75, LYSMD3, LYST, MACF1, MACIR, MADD, MAFK, MAL2, MAN2A1, MAP1B, MAP2K4, MAP2K5, MAP3K21, MAP3K3, MAP4K3, MAPK6, MAPK8, MAPKAP1, MARCKS, MAST4, MATN2, MAZ, MBOAT2, MBTPS1, MCL1, MCM2, MCOLN2, MCUR1, MDH1, MDM2, MDN1, MED13L, MED19, MED23, MED31, MEF2D, MEGF8, MERTK, METTL21A, MGAT4A, MIA3, MIDEAS, MIEN1, MIER3, MIMS1, MIS12, MKI67, MKKS, MMADHC, MMD, MMP15, MMUT, MOAP1, MPPED2, MRPL44, MRPS2, MRPS21, MRPS35, MRS2, MSH6, MSL1, MSL2, MTF1, MTHFD2, MTMR1, MTMR9, MTO1, MTPN, MTR, MUC5B, MYCBP, MYEF2, MYH9, MYLIP, MYO10, MYO18A, MYO1B, MYO5A, MYO5C, MZF1, N4BP2, NAA38, NAB1, NAGA, NCBP3, NCKAP1, NCOA2, NCOA3, NDC1, NDE1, NDFIP2, NDUFA1, NDUFAF3, NDUFB10, NDUFB4, NECAP1, NEDD4L, NEFH, NEFL, NEK7, NEK9, NEO1, NF1, NF2, NFAT5, NFATC3, NFE2L2, NFIB, NFYB, NHLRC2, NIBAN1, NLK, NOL4L, NOLC1, NOP56, NOP9, NOTCH2, NPM1, NPTN, NPTX1, NPY1R, NR2C2, NR2F1, NR2F2, NR3C1, NRAS, NRCAM, NRF1, NRXN3, NSD1, NSF, NSMCE3, NTN4, NUCKS1, NUCLEOLIN, NUDCD1, NUDT19, NUFIP2, NUMA1, NUP43, OAZ1, OCIAD1, OGA, OSBPL3, OSBPL8, OSGIN2, OSTM1, OTUD1, OTUD3, P3H2, P3H3, PAFAH1B1, PAFAH1B2, PAG1, PALLD, PANK3, PAPSS2, PAQR3, PAWR, PAX3, PCBP1, PCDH7, PCDHB13, PCGF3, PCMTD1, PCNA, PCNX3, PDCD10, PDE4DIP, PDK2, PDXDC1, PDZD8, PEAK1, PEG10, PELI1, PER2, PERP, PGBD2, PGRMC1, PHB2, PHF10, PHF3, PHIP, PHLPP2, PHTF1, PHTF2, PIGA, PIGX, PIK3C2A, PIK3CB, PIK3R4, PIKFYVE, PIP5K1C, PITPNA, PITPNM2, PKDCC, PKP4, PLAA, PLAGL1, PLCL2, PLEKHA1, PLEKHA6, PLEKHB2, PLEKHG3, PLEKHM1, PLP2, PMM2, PNISR, POLE3, POLR1A, POLR2B, POLR2D, POLR3F, PPAT, PPCS, PPM1A, PPM1B, PPP1CB, PPP1R12A, PPP1R12C, PPP1R15B, PPP1R37, PPP1R3B, PPP2R5C, PPP2R5E, PPP4R2, PRDM15, PRDM4, PRDX3, PRICKLE1, PRKAR1A, PRKCE, PRKCI, PRNP, PRODH, PRPF40A, PRR11, PRRC2A, PRRC2B, PRRC2C, PRSS12, PRSS23, PSMA3, PSMB1, PSMC4, PSMD2, PTAR1, PTBP1, PTBP3, PTGER4, PTGES2, PTGFRN, PTOV1, PTPRD, PTPRJ, PTPRK, PUM2, PURB, PUS7, PWP1, QSER1, RAB11FIP1, RAB12, RAB1A, RAB1B, RAB21, RAB23, RAB29, RAB5A, RAB5B, RAB7A, RAB8B, RABEP1, RAC1, RAD17, RAD21, RAD54B, RAN, RANBP2, RANBP6, RAP2B, RAPGEF6, RARS1, RASSF3, RASSF9, RB1CC1, RBL2, RBM12, RBM14, RBM15, RBM27, RBM4, RBM47, RBPJ, RCOR3, RDH10, RECQL, RECQL5, REV3L, REXO1, RFX1, RGL1, RHOBTB3, RHPN2, RIC1, RICTOR, RIMKLB, RIMOC1, RINT1, RIOK3, RLF, RNF103, RNF11, RNF115, RNF128, RNF139, RNF141, RNF182, RNF38, RNF4, RNF44, RO60, ROCK2, RORA, RP2, RPA1, RPL6, RPL7A, RPN1, RPP14, RPRD2, RPS29, RPS6KA4, RRBP1, RRN3, RSBN1, RTN4, RUNX1, RUNX1T1, S100A10, SACS, SAMD9L, SAP18, SARAF, SATB2, SBF1, SBNO1, SCAF11, SCAMP2, SCARF2, SCO1, SCRN1, SDC2, SEC23A, SEL1L, SELENOT, SERAC1, SERP1, SERTAD2, SERTAD3, SESN3, SETD1B, SETD2, SETD5, SETD7, SETDB1, SETDB2, SETX, SF1, SF3A2, SFXN1, SGK1, SGK3, SGPL1, SGPP1, SH3BP4, SH3D19, SH3PXD2A, SH3RF1, SHOC2, SIK1, SIK2, SIX4, SKI, SLAIN2, SLC12A5, SLC16A1, SLC16A13, SLC1A5, SLC20A1, SLC25A16, SLC25A32, SLC25A36, SLC25A38, SLC26A2, SLC2A1, SLC31A1, SLC33A1, SLC35A4, SLC35B3, SLC35E2B, SLC37A3, SLC38A1, SLC38A2, SLC39A6, SLC49A4, SLC4A4, SLC4A8, SLC60A2, SLC6A14, SLC7A1, SLC7A11, SLC7A2, SLC9A2, SLC9A7, SLFN5, SLX4, SMAD2, SMAD5, SMAD7, SMARCA5, SMG7, SMIM13, SNAPC1, SNN, SNX13, SNX25, SNX3, SNX30, SOBP, SON, SOS1, SOWAHC, SOX4, SP1, SPARC, SPCS3, SPIN1, SPPL3, SPRED1, SPRING1, SPRYD4, SPTLC2, SREK1, SRGAP2, SRPRA, SRRM2, SSH1, SSR2, ST6GAL2, STAG1, STAG2, STEAP3, STING1, STK35, STK38, STK39, STRN, SUGT1, SUN1, SYDE2, SYN2, SYNCRIP, SYNJ1, SYNPR, SYPL1, SYT1, TAF1, TAF15, TANC2, TAOK1, TARBP2, TARDBP, TARS1, TAS2R30, TBC1D5, TBL1XR1, TCEA1, TCEAL9, TCF12, TCF19, TCF20, TCF4, TDRD1, TECPR2, TEF, TENT4A, TENT4B, TENT5A, TES, TET2, TFRC, TGFBR1, TGIF1, THOC1, THOC2, TIMM17B, TJP1, TLK1, TLN1, TM9SF3, TMBIM1, TMED10, TMEM121, TMEM164, TMEM184B, TMEM205, TMEM25, TMEM50A, TMEM74, TMEM87A, TMEM98, TMEM9B, TMX4, TNFRSF11B, TNK2, TNKS, TNKS2, TNPO2, TNRC6C, TOB1, TOR1AIP2, TPD52, TRAF3, TRAFD1, TRAM2, TRAPPC9, TRIM36, TRIO, TRMT10C, TRPS1, TSC1, TTC17, TTC9, TUB, TUBB, TUBGCP3, TULP4, TVP23B, TXLNA, TXLNG, TXNIP, TXNRD1, UBAP2L, UBE2D1, UBE2D3, UBE2G1, UBE2W, UBE2Z, UBE4A, UBQLN1, UBR1, UBR2, UBR4, UBTD2, UBXN4, UCHL5, UGP2, UIMC1, UMOD, USF3, USP11, USP28, USP31, USP33, USP36, USP38, USP45, USP47, USP6NL, USP9X, UTP15, VANGL1, VAT1, VCF1, VCP, VEZF1, VEZT, VKORC1L1, VMA21, VPS26A, VPS35L, VPS37B, VPS41, VPS4B, VPS54, WARS1, WASHC5, WDR20, WDR26, WDR37, WDR4, WDR43, WDR6, WEE1, WNK1, WRNIP1, WSB1, WSB2, WSCD1, XBP1, XPNPEP3, XPO1, XPR1, XRCC5, XRN1, XYLT2, YARS1, YBX1, YIPF5, YOD1, YPEL2, YWHAB, YWHAG, YWHAH, ZBED5, ZBED6, ZBTB18, ZBTB38, ZBTB44, ZC3H12C, ZC3H13, ZCCHC14, ZDHHC21, ZDHHC5, ZFAND5, ZFC3H1, ZFHX3, ZFP1, ZFP30, ZFP36L2, ZFTA, ZFYVE21, ZHX1, ZKSCAN1, ZKSCAN5, ZMAT3, ZMYM4, ZNF100, ZNF134, ZNF146, ZNF148, ZNF184, ZNF200, ZNF211, ZNF217, ZNF224, ZNF24, ZNF264, ZNF292, ZNF41, ZNF430, ZNF431, ZNF44, ZNF45, ZNF460, ZNF470, ZNF496, ZNF503, ZNF507, ZNF551, ZNF566, ZNF585A, ZNF585B, ZNF595, ZNF616, ZNF687, ZNF711, ZNF721, ZNF730, ZNF791, ZNF792, ZNF805, ZNF827, ZNF91, ZNRF2, ZSCAN25, ZSCAN26, ZXDA, ZZZ3
